Gene lists read by software from the paper's tables and supplementary files (Rummagene). Names were converted to human gene symbols, whatever the organism studied; row order is not kept.

Genes (13): ALOX15, AREG, BCL2A1, BCL2L1, CA1, COX7B, ECHDC3, IL18R1, IRS2, KCNE1, MMP9, MYL4, TREML4
Column: 41598_2019_43745_MOESM1_ESM.docx-0-Gene
Caption: Of the **1**  Supplementary Table 1, Supplementary Table 2

Paper: PMC6510738
